Paper: PMC4046888
Source: Rummagene, which extracts columns of genes from supplementary tables. Genes are given as human symbols even where the study used another organism, and not in the table's order.

Column: v1.xml-Table_1-Enzyme
Genes (8): PRMT8, DOT1L, NSD2, PRMT1, EHMT2, PRMT5, CARM1, SETD7
